Paper: PMC12898675
Gene lists read by software from the paper's tables and supplementary files (Rummagene). Names were converted to human gene symbols, whatever the organism studied; row order is not kept.

Column: ijms-27-01491.nxml-Table_2-Gene
Genes (50): PCSK9, MSH2, HNF1A, BRCA1, FBN1, PALB2, SDHB, PKP2, TTR, GAA, CASQ2, RET, DSG2, RYR1, ACTA2, MYH7, MYH11, ATP7B, MUTYH, PMS2, BTD, ACVRL1, TMEM43, VHL, TSC2, TGFBR2, RBM20, DSP, SCN5A, APOB, LDLR, CACNA1S, PRKAG2, DSC2, RYR2, TTN, TNNT2, FLNC, DES, KCNQ1, HFE, MYBPC3, BAG3, LMNA, RPE65, KCNH2, COL3A1, MYL3, ENG, BMPR1A
